Gene lists read by software from the paper's tables and supplementary files (Rummagene). Names were converted to human gene symbols, whatever the organism studied; row order is not kept.

Genes (5): BCL11B, IRF8, PKHD1, SKIC2, SMARCAL1
Column: fimmu-16-1654617.nxml-Table_2-Gene

Paper: PMC12602488
